Paper: PMC9727647
Gene lists read by software from the paper's tables and supplementary files (Rummagene). Names were converted to human gene symbols, whatever the organism studied; row order is not kept.

Column: mmc1.xlsx-ProcessedData-Drug-OBJECT_GENESYMBOL; mmc1.xlsx-ProcessedData-DMSO-OBJECT_GENESYMBOL
Caption: Supplementary Table S1
Genes (1064): TRIM58, RNF135, ZRANB2, AIRE, ASB10, UBE2F, FBXL20, INTS12, UBA7, CCL20, MLLT6, BABAM2, USP53, MDM2, USP12, UBE2Z, TRIM35, UBE4A, PHF20, ZBTB41, HECW2, RNF151, TRIM68, BAP1, YAF2, FBXW11, KLHDC3, RNF2, HGS, VPS41, NSMCE1, ZSWIM2, FBXO6, FBXO7, TOM1L2, ZFAND5, UBL4A, FBXO24, ZBTB3, FBXO31, DTX2, TRIM5, XPA, KCTD16, TRIM77, ZBTB38, RNF4, MARCHF5, DCUN1D5, HERC5, PCF11, RANBP9, KEAP1, ANKRD9, USP35, ELOB, LMX1B, ANKIB1, MEX3C, ABTB2, PJA1, UNKL, UBTD1, RFWD3, ASB9, AMN1, ASB2, PHF12, VPS18, PSMD4, RHOBTB2, SPSB1, STAM, PHF19, KCTD10, TOLLIP, RNF19B, SHPRH, RNF6, NEDD8, USP50, TRIM75, NLRC5, HECW1, RPS27A, ANAPC5, RNF141, KLHL14, USP46, RNF111, ZNF547, SPSB3, USP40, KCTD13, DCUN1D4, UBR4, FBXW12, AMFR, PAAF1, RNF144B, UEVLD, RNF32, EIF3F, NXF1, CUL4B, CACUL1, PML, TRIM73, UBA3, LATS2, UBE2U, KCTD14, OBI1, UBXN2B, DMRT3, ABTB1, ANKRD13D, BTBD7, KLHL41, TMUB1, KLHL7, BMI1, KLHL13, RAB40B, ZBTB11, FAN1, TRIM63, AKTIP, FBXL17, BAHD1, USP9X, MYCBP2, KBTBD4, DCAF8, KCNA6, USP30, EGLN2, TRIM55, BCL6B, TRIP12, FAU, RC3H2, TNFAIP1, PCGF1, WWP2, LTN1, KLHL21, RNF183, DCAF12, PRICKLE1, TRIM45, RHOBTB3, SH3RF2, CUL1, TRIM6, KLHL10, KCTD6, ZBTB17, ATG12, RNF222, SIAH1, MYO6, RNF133, KDM1B, UIMC1, RNF130, HERC2, BTBD8, KLHL8, ASB13, RBCK1, RNF138, RNF216, FBXO34, PSMD7, NACA, RNF167, CAND1, RAB40A, ATF6, FBXO42, BACH2, KCTD8, FBXL15, GTF2H2, FBXO15, ZFAND3, ASB6, LONRF3, UBE2O, KCTD4, RNF11, PDC, BRPF1, USP25, EIF2AK4, BRCA1, TNK2, FBXO43, USP54, OTUD6A, USP27X, RNF128, BRIP1, TRAFD1, LRR1, SPSB2, USP43, TRIM25, TRIM2, MARK2, ECT2L, TRIM21, RAD23B, TNIP1, UBQLN2, KDM5D, ATG16L1, UBALD1, PRICKLE3, ATRX, HECTD2, KDM5B, USP21, RNF185, COPS7B, RNF207, FBXL14, KLHL22, CDC20, KCNB2, KCND2, RFPL4B, FBXO25, UBR2, FBXO41, FBXO8, USP13, ANAPC10, ZBTB46, FBXW4, KBTBD8, WDR59, USP39, RANBP2, PRPF8, COPS8, STAMBPL1, MARCHF10, UCHL5, USP19, REV1, TRIM4, RNF146, TRIM64, UBXN6, KDM2B, ERCC5, IVNS1ABP, RNF181, TNFRSF25, NEDD4L, KCNA3, FBXO17, ASB11, WDR11, MARCHF7, UBAC2, PHF11, UBE2K, KCNA1, RNF166, JADE2, DPF2, LMO7, ASB16, TRIM62, ZNRF1, ZMIZ1, FBXO48, TRIM26, TRIM69, UBL3, RNF8, STAM2, RING1, RNF148, FBXL19, KCNG1, YOD1, KCNA10, USP14, RNF215, FAF2, HERPUD1, UBXN1, BTBD2, OTUD7B, RNF41, KCNC2, ZBTB25, OTUD6B, RNF144A, FBXO9, UBE2S, SOCS6, VPS8, USP34, FBXO33, WDR26, STAMBP, NHLRC1, DTX3L, EPS15, TRIM22, JOSD1, SCAF11, TBL1Y, TRIM14, FBXO47, ANAPC2, USP28, CBLL1, PLAA, CALCOCO2, RFPL3, ZBTB6, KCNB1, GGA2, DCAF5, SHKBP1, TAB3, KCTD12, COPS7A, NBR1, MARCHF8, TRIM9, WSB1, TRIM52, KCTD2, USP38, USP8, SYTL4, SUMO2, MEFV, SMURF2, NFX1, ATXN3, BIRC6, KLHL28, TRAF2, RNF139, SENP7, HERC4, RABGEF1, OSTM1, KBTBD3, UFC1, KLHL32, USP1, MYLIP, RNF152, CNOT4, HERC1, CCNF, SOCS7, UBE3C, SPOP, RNFT1, ZBTB24, WSB2, TOM1, RNF123, KLHL24, KCTD9, USP7, USP42, CAPN15, UBXN2A, ZBTB43, MYNN, HECTD1, TRIM60, BTRC, WDR77, LGALS3BP, UBE2C, PHF5A, RSF1, UBE2W, CYLD, PARK7, GGA1, MIB1, CAND2, BRWD1, RUFY1, ABTB3, ANAPC13, CDC16, RNF14, ARMC8, CCIN, SENP2, NACC1, NEURL2, RAB40C, NEURL1, RFPL4A, TRIM51, REV3L, PHF21A, ZRANB3, ZBTB21, ZBTB49, PDZRN3, RHOBTB1, UBXN10, TRIM33, LONRF1, KCNS2, ZC2HC1B, ZBTB14, MKRN1, RNF44, VCPIP1, UBASH3A, ATG5, TRIM46, NUB1, SYTL3, USP36, RWDD3, RNF186, RNF40, ENC1, ZFAND4, CBLL2, USP17L4, TRAF7, COPS3, RCBTB1, TDP2, KLHL36, LONRF2, ATF6B, USP33, VPS13D, OTUD4, IRF2BPL, USP29, MDM4, TRIM36, FBXO5, TRIM28, ISG15, POLK, ISL1, KCNG3, DPF1, SOCS3, TRAF6, RCHY1, RBBP6, PHF6, PRPF19, KLHL42, KLHL12, NSD2, JADE1, MARCHF11, TRIM8, EEA1, KLHL11, ELOA, UBE2V1, ZBTB18, DCAF6, KDM5C, RNF187, MED8, ITCH, BTBD10, KMT2C, KLHL27, MARK1, TRIM48, CUL2, HRC, COPS5, UBQLN3, UBA5, JADE3, UNK, USP16, BTBD1, PHF14, MYSM1, RNF169, RNF38, WRNIP1, MARK3, TOM1L1, FBXO2, ASB18, PCGF2, MKRN3, UBOX5, NUP153, KRTAP5-9, MKLN1, N4BP2, RNF149, TNFAIP3, UBE2J1, TRIM10, TRIM54, DCAF1, UCHL1, FEM1A, RHBDD3, UBA52, PDZRN4, KCTD17, PEX12, SOCS1, BIRC7, MARK4, KCNA7, FBXO4, KCND1, WWP1, DPF3, RNF25, RNF17, NEURL3, WDSUB1, CUL4A, COP1, RFC1, TOPORS, MLLT10, GZF1, ANAPC1, USP11, CBLC, MARCHF6, COPS6, KCNA4, DZIP3, KCNA2, ZBTB22, EIF3H, KLHL1, TRIM47, UBFD1, UBE2J2, TRIM43, HERC3, BRWD3, TRIM34, RSPRY1, ELOC, SH3RF1, FBXO10, TRIM40, PHF8, DDB1, PHF21B, FBXO22, DMRTA1, RNF170, TRIM38, USP10, IRF2BP1, COPS2, MNAT1, PAN2, SUMO4, TRIM17, USP4, ZNRF2, NEURL1B, IMPACT, ARIH2, UBAP2, UBL5, UBE2I, UBE4B, FBXL18, UBE2D1, IBTK, FBXW8, ASB12, TRIM3, SNRK, RWDD1, FBXO21, HDAC6, ASB17, OTUD1, USP9Y, DCUN1D2, USP22, HERC6, FBXO40, HYPK, LNX1, KDM2A, RNF26, FEM1B, UBR7, PSMD14, CEP55, USP31, SKP1, PIAS3, ZBTB32, HR, FANCL, SLX4, UBE2NL, KCNS3, SENP6, G2E3, DDB2, TAB2, MSL2, USP26, WDR24, PPIL2, CBX4, USP45, FANCD2, TRIM31, SENP5, KLHL29, CHFR, FBXL13, UBE2Q1, RFFL, MID1, UFD1, FBXW9, RBM10, SOCS5, ZBTB9, DCAF7, MARCHF4, XIAP, TSG101, CDC23, MTF2, TRIM42, FBXO16, KBTBD7, OTUB2, ARIH1, PCGF3, UBE2L6, UBA2, BACH1, FBXO45, MARCHF3, DTX3, DCAF4, ZBTB39, BAZ2B, CUEDC1, SUMO3, OTUD7A, UBE2B, FBXL6, UBB, CUL7, PHF20L1, RAD23A, TRIM32, PEX2, TDRD3, UBR5, NAE1, DHX57, PIAS4, NXF2, USP49, UBAC1, KCNS1, SOCS2, TRIM23, KLHL3, ANAPC11, UBQLN4, OTUB1, UBA1, UBE2D3, KBTBD2, RWDD2B, ZBTB7A, GID8, JOSD2, ASB8, RNF175, DAXX, RNF113B, PATZ1, TRIM71, ZFPL1, SENP1, SENP8, CDC27, UBXN8, RCBTB2, NEDD4, ZNF592, FBXL8, NSD3, TBL1X, MUL1, RNF113A, EPN2, RC3H1, TANK, RAG1, LPXN, ATG10, KLHL31, FBXL2, OPTN, TRIML1, TRAF4, KCNV1, ZBTB2, NSD1, RNF115, KCTD15, KCNC3, TRIM37, USP3, TRIM56, NOSIP, USP44, ZBTB4, UBE2N, PHF10, UBAP1, FBXW7, GGA3, ASB1, UBE3A, BTBD17, FBXO27, UBE2R2, RNF103, MEX3D, SHARPIN, CCDC50, RNF180, NOAZFP, UBR3, LZTR1, FBXL4, FBXO11, DDI2, RNF157, MARCHF9, TRIM15, MEX3B, USP51, BARD1, KCND3, USP20, RNF125, TRIM39, UBQLN1, UHRF2, TRIM11, RNF212, FBXO36, EPS15L1, UBE3B, VPS11, BRAP, ZBTB26, KLHL4, RYBP, UBE2G2, OIT3, KLHL5, RNF208, CBL, CCNB1IP1, RNF31, SOCS4, SKP2, PJA2, UBE3D, CBLB, FBXO3, VHL, FBXW2, DET1, SQSTM1, HECTD3, DCAF11, TRIM41, USP6, RNF20, DTX4, EPN3, HIC2, AUP1, USP37, BTBD3, MEX3A, MARCHF1, RNF19A, STUB1, FEM1C, RNF217, FBXL16, BIRC2, USPL1, PHF3, TRIM59, MOCS3, ZNF185, GAN, E4F1, PIAS1, NEIL3, ZBTB10, POLH, ZNRF3, UBE2E1, RNF224, TULP4, UBE2T, NFXL1, TBL1XR1, FBXO39, SYVN1, USP24, UBE2D2, SMURF1, KCNA5, TRIM49, TTC3, RNF182, RNF10, TRIM13, ATXN7, BRPF3, USP48, GPS1, DCST1, RNF121, ARK2C, RNF7, SUMO1, UBE2H, CUL5, PHF13, PRICKLE4, USP32, KCNC1, DTX1, UBE2Q2, RBSN, FSD1L, RNF122, LNX2, UHRF1, FBXL3, ZC2HC1A, ZBTB33, TAX1BP1, PHF7, SIK2, ZBTB45, UFM1, DDI1, CISH, ASB3, PIAS2, MKRN2, DCUN1D3, UBE2L3, COPS4, SMARCAD1, RNF213, RFPL2, USP2, EPN1, RNF126, TRIM72, KCTD3, ZNF598, CPSF1, TRIM65, LMTK3, KLHDC2, SAE1, MARCHF2, FBXO46, USP18, TRAF5, USP17L3, SF3B3, KCMF1, ZBTB5, HLTF, UBD, PHF23, PCGF6, ZUP1, MAP3K1, VCP, ZNRF4, LATS1, RFPL1, RNF168, ANAPC4, RNF220, CHD4, FBXL22, UBE2E2, KCTD20, UBA6, RBM6, ZMYND11, TRIM29, NSFL1C, RAD18, PRICKLE2, FBXL7, USP17L2, ASPSCR1, UBXN4, UBR1, BFAR, FBXW5, ZBTB20, ADRM1, ZRANB1, BAZ1B, OTUD5, PHF2, RNF24, UBE2V2, UBE2E3, TRIM24, ASB7, TNIP3, UBE2M, BTBD6, SCEL, RBX1, TRAF3, USP47, CXXC1, ZBTB1, CGRRF1, UCHL3, AREL1, TRIM6-TRIM34, HIC1, FBH1, NCCRP1, CHD5, ZFAND6, UBE2A, HACE1, RAPSN, KCTD5, FBXO30, CDC34, KCTD1, MIB2, KCNRG, RNF13, RNF5, PEX10, BIRC3, ZBTB7B, SPSB4, TNIP2, POLI, RLIM, DCUN1D1, RNF39, KLHL9, UBE2G1, ATG7, FBXL5, IKBKG, DMRTA2, BRSK2, NACC2, USP15, CUL3, LGR6, FBXO32, ASB5, FBXO38, MGRN1, FBXO44, PCGF5, SIAH2, PHF1, LRSAM1, UBC, RNF114, PARP11, ANKRD13A, BTBD9, SH3RF3, MID2, FBXO28, DERL1, RWDD2A, TRIM67, KLHL40, TRIM74, NIPBL, TRIM50, ANKFY1, ATG3, PRKN, DNAJB2, ASB14, FAF1, FBXL12, BCL6, ASB4, KLHL6, UBE2D4, KBTBD11, CDC26, KBTBD6, FBXW10, UBXN11, TRIM61, ZBTB16, ASB15, RNF112, ZBTB44, SKIC8, KCNC4, ZBTB12, RNF43, KLHL15, ZBTB48, ZBTB35, SENP3, RNF34, UBAP2L, KCTD7, USP5, LRRC41, NPLOC4, RNF150, HUWE1, PEDS1-UBE2V1
